Paper: PMC10732621
Gene lists read by software from the paper's tables and supplementary files (Rummagene). Names were converted to human gene symbols, whatever the organism studied; row order is not kept.

Column: KEPI_A_2282319_SM2010.docx-0-Unnamed_8
Caption: Supplemental PCOS_DNAm_EPIGENETICS TRACK-copy.docx  Click here for additional data file
Genes (7): TMC8, FLCN, C7orf25, ATP13A1, MAPK14, SYT9, CHST12

Column: KEPI_18_2282319.nxml--Nearby_Gene_s
Caption: regions (DMRs) using a 1000bp window in the association of self-reported PCOS with hirsutism (**Table 3**)  Differentially methylated regions (DMR) identified in PCOS with hirsutism vs. no PCOS analysis, Upstate KIDSTMEM237WDR53/FBXO45NAA15TRIM26BRD2RASAL1PAGR1/C16orf53GATA5
Genes (6): BRD2, RASAL1, TMEM237, NAA15, TRIM26, GATA5
